Source: Rummagene, which extracts columns of genes from supplementary tables. Genes are given as human symbols even where the study used another organism, and not in the table's order.

Genes (10): LGALS7 BMP7 SPINK1 TP63 CTHRC1 SPP1 SPRR2D GREM1 KRT6A GCNT3
Column: 1755-8794-6-53.pdf-4-Candidate; 1755-8794-6-53.nxml--Candidate; 1755-8794-6-53-S1.docx-3-Gene_symbol
Caption: SPP1, CTHRC1, GREM1, SPINK1 and BMP7, and 5 non-secreted genes KRT6A, TP63, LGALS7, GCNT3, SPRR**2**  List of top 5 secreted and 5 non-secreted markersSPP1(<10-10)CTHRC1GREM1SPINK1BMP7(0.01)KRT6A(9.18 × 10-5)TP63(0.09)LGALS7GCNT3SPRR2D(0.76)

Genes (8): DCUN1D1 ECT2 PDGFB SKIL PATZ1 THPO CHEK2 EWSR1
Column: 1755-8794-6-53-S1.docx-1-COSMIC_Oncogenes
Caption: Next we functionally characterize the potential driver genes using the network enrichment analyses (NEA) [**1**]  Additional file 1Figure S1. Color map of the log2-expression ratio for AC and SCC patients using 657 gene-probes. Each column represents a patient and each row a probe. Figure S2: Boxplots of the log2-expression ratio for the top 5 secreted biomarkers found in Chemores and the corresponding log-expression values in Bild et al’s NSCLC data GSE3141. Figure S3: Boxplots of the log2-expression ratio for the top 5 non-secreted biomarkers and the corresponding log-expression values in Bild et al’s NSCLC data GSE3141. Figure S4: Drivers and number of their targeted genes given on the y-axis. Figure S5: P-values of Welch’s t test on –log10 scale (left) and fold change of driver genes’ expression (right) are given on x-axis; Number of targeted genes with a correlation coefficient at least 0.3 are given on the y-axis. Genes in the topright area are considered in a predictive model of lung cancer histology. Table S1: List of the 34 clusters of the most differential genomic regions between AC, LCC and SCC populations. Table S2: List of the 34 clusters of the most differential genomic regions between AC, LCC and SCC populations with the known genes within each cluster. Table S3: List of the 15 classifier-genes with the corresponding probes on Agilent 244K and Affymetrix U133 Plus 2.0 arrays. Table S4: List of the 10 potential biomarker genes with the corresponding probes on Agilent 244K and Affymetrix U133 Plus 2.0 arrays. Table S5: List of 4 candidate driver genes and 4 candidate driver miRNAs, their tumor expression levels and copy-number alteration status in AC and SCC. Table S6: Network enrichment analysis of target genes of MRPS22, NDRG1, RNF7 and hsa-miR-944. The top and bottom 20 ranked pathways are shown  Click here for file

Genes (14): SPTB TP63 S100A7 SLC1A7 CSTA APOC1 TESC CFAP251 FCGBP TFPI2 NR0B1 PKD2L1 TNNC2 AKR1C1
Column: 1755-8794-6-53-S1.docx-2-Gene_symbol

Paper: PMC4222074
